Paper: PMC11213506
Source: Rummagene, which extracts columns of genes from supplementary tables. Genes are given as human symbols even where the study used another organism, and not in the table's order.

Column: jci-134-174527-s032.pdf-0-Protein
Genes (34): LPP LSM14A NOP53 FKBP10 ZSCAN21 ABLIM3 TAF2 LDB3 ZFP37 VIRMA RPL18 PDLIM1 ACTN1 DCP1A PDLIM7 ARID1B DAZAP1 RPS15 GTPBP4 ITCH SRSF2 ACTN4 COL8A1 PALLD RPL38 CCDC141 PDLIM4 UTP11 LLPH ACACA AP3D1 PEG3 ZCCHC7 MICALL2

Column: jci-134-174527-s032.pdf-1-ATP5IF1
Genes (41): NOC4L FN1 RBM42 TGFB1I1 EIF5A2 CCDC137 ANXA1 ACTN2 SIPA1L3 SIPA1L1 LMCD1 NCOA5 RPS6 LOX SHROOM4 ELN PHF3 COL18A1 RPSA USP36 PALMD CPEB4 SPATA6 FHL3 SAFB2 NKAPD1 TNRC6C KNOP1 TSLIG3A UBN1 RPL36A DDX27 CHD2 PDLIM5 DDX54 TP53BP2 SYNPO GNL2 PDLIM3 AMOTL2 SNRPC

Column: jci-134-174527-s032.pdf-2-PRRC2A
Genes (34): FBL PPIC SSB RPL35 RPS8 AMOT SSX2IP ZYX PHB2 MNT HTRA1 ZC3H13 TTN TFG RBPMS SEC24D RPL26 PTBP1 RPL10 ISG20L2 RPL18A RPL29 CNOT1 CCDC80 RPS23 RRS1 DVL3 RBMS2 SMG7 NUFIP1 DVL2 MYOZ2 ZFP41 ARHGAP21

Column: jci-134-174527-s032.pdf-3-MMTAG2
Genes (13): RPL17 HNRNPU PPIG PICALM RPS26 RPS27A SAFB RPL3 ARGLU1 NOLC1 FLNB TAF3 CHD1
